Source: Rummagene, which extracts columns of genes from supplementary tables. Genes are given as human symbols even where the study used another organism, and not in the table's order.

Genes (80): AKT1, AKT2, ALPL, ATG7, BST1, CD93, CEACAM3, CLEC6A, CPPED1, CREB5, CRISPLD2, CSF3, CSF3R, CTSG, CXCR1, CXCR2, CYBB, CYP4F3, DNASE1, DYSF, ELANE, ENTPD4, F3, FCAR, FCGR3B, FPR1, FPR2, G0S2, HMGB1, HPSE, IL17A, IL1B, IL6, IRAK4, ITGAM, ITGB2, JAK2, JAK3, KCNJ15, KCNN3, LILRB2, MAPK1, MAPK3, MGAM, MME, MMP9, MPO, MTOR, NFKB1, NFKB2, PADI4, PDE4B, PIK3CA, PTAFR, RELA, RELB, RIPK1, RIPK3, S100A1, S100A12, SELP, SELPLG, SIGLEC14, SIGLEC5, SLC22A4, SLC25A37, STAT1, STAT2, STAT3, STAT4, STAT5A, STAT5B, STAT6, TECPR2, TLR2, TLR7, TLR8, TNF, TNFRSF10C, TYK2
Column: Table1.xlsx-Sheet1-Gene

Paper: PMC11366590
